Source: Rummagene, which extracts columns of genes from supplementary tables. Genes are given as human symbols even where the study used another organism, and not in the table's order.

Genes (1742): NEFH, ADGRL4, CYGB, IGFL1, COL1A1, FNDC3B, PEG10, LAMP5, WFDC5, NLRP3, S100A12, MGLL, CDCA2, ELOVL4, LGALS7, PTHLH, PTTG1, RERGL, DNMT1, CIP2A, SHISA2, CITED2, SLC14A1, EMP3, GEM, ZEB1, MEGF10, IFIT2, GFRA3, CD34, BCAS1, C5orf46, THBS1, MPZ, CCNB1, NTNG1, GALNT5, GREM1, STAP1, SPRR2D, COL14A1, S1PR1, CD93, NPPC, S100A9, AZGP1, TFRC, MARCO, FSTL1, RHOJ, MKI67, SFTA2, TNFRSF11B, POLR2J3, CRABP2, AADACL2, HLA-DMA, KIF23, MAL, MAF, CENPW, ZNF365, KRT81, CD274, ANGPTL7, FABP5, IL1RN, HTRA3, HPGD, PDGFD, EMCN, SLC7A5, H2AC20, THY1, CAPN14, LCE2C, H4C3, FBLN2, ESM1, NDRG2, DEPDC1B, FERMT1, KRT6A, THBS4, ADAM8, LY6K, LAMC2, ADAM12, IL33R, ZNF331, CXCL13, TP53AIP1, SORBS2, TGM2, NEBL, DEFB1, PDE4B, TIPE1, RTTN, TWIST2, CFAP58, PLSCR1, IL1A, CWH43, TGFBI, MFAP2, COL1A2, SH3KBP1, NDRG4, DHRS2, SPC25, IRAG2, KNSTRN, COL6A2, TAGLN, CLDN11, RASGEF1B, TNFRSF1B, NNMT, PMEPA1, KRT3, H1-1, FEN1, SLC16A9, PTP4A3, RNF39, INSIG1, NHERF2, GALNT9, ODC1, VAMP5, PLXND1, ADH7, GLRX, GSTA1, ARL6IP1, FKBP10, STMN1, CYP1B1, LMTK3, CLDN7, INSR, NKAIN3, LCE1E, ABL2, PDZRN4, FLT4, CD86, PLIN2, TMEM158, MROH8, GALNT15, KLK12, COL11A1, LRFN5, HPN, RUNX1, MCM7, PCSK2, PID1, SLC2A3, CCR6, CRYBA2, ICAM2, KCTD12, DSG1, GAST, SGO2, CD74, TUBB2A, HAPLN1, PSORS1C2, DSEL, PLAC8, CITED4, LGALSL, TMEM233, FAM3B, CA2, EGR2, SPON2, ZEB2, TNFSF9, ABRA, COL15A1, CORO2B, MSH6, MACC1, CSTB, THBS2, HBB, FAP, CPEB4, FILIP1, POU2F2, SLC5A1, AQP1, NBL1, HCST, GRP, KRT19, DST, PLPP2, SCARA5, SOCS3, ANPEP, MYCT1, KREMEN2, ALCAM, MCM6, DLC1, RNASE1, IGFN1, FAM110D, SACK1A, LMO4, DLGAP5, COL10A1, PRSS37, DEFB4A, CNIH3, ALOX15B, ECM1, DCBLD2, TMEM92, HLA-DRB5, SEMA5A, HLA-DQA2, NUPR1, AKR1B10, CCL2, INCENP, KIF18A, MYOT, OIT3, ACP7, CCL20, EDN2, XKR4, DAPP1, CCL8, CHN1, ATP1B1, MCM3, TNFRSF4, CD14, COLEC12, CREM, CDC45, LIF, RDH10, CYSRT1, CTHRC1, CHAF1A, GJC3, IRX4, PLA2G7, SERPINF1, GPR132, DIO2, IGFBP4, CLDN19, ETS1, SULT1E1, SOSTDC1, PCDH12, BST2, ALDH1A3, RGS2, FANCI, ITGAX, MXRA5, GPR84, SEMA3C, MYH11, CDC20, CALML5, CYTL1, ITGA2, SPRR1B, S100A7, DCSTAMP, SLC38A5, MAD2L1, APOBEC3A, ALPL, STAB1, SPRR3, KRT79, GPNMB, PLA2G4D, DDR2, TRAF1, RGCC, COL5A1, ADGRG1, DAB2, RFC3, OLFML3, IL10, FAM3D, DCT, PMCH, KLRC1, CYP4F3, EGR4, CDKN3, CEACAM5, KCNH1, EDNRB, TOP2A, ELN, SLN, EDN1, SLC15A1, CALCB, LTB, KRT78, TMPRSS11B, DCLK1, GDF15, C21orf58, PCDH11X, TMEM213, FTH1, SLPI, COLEC10, TCHH, FBXO5, MUC16, PTPRN, TMEM204, MMP23B, SERPINB13, PPL, VGF, EDNRA, CHRDL1, MYBL2, RUNX3, ERG, BEX1, SERPINI1, HSPB8, SCEL, HPGDS, IVL, POF1B, PLK1, SPTSSB, CYP1A2, S100A4, AURKA, GPR65, CD79A, CHRD, AQP3, SRGN, MAB21L4, PLP1, RMND5A, RAB27B, KRT10, BCL2A1, PLPPR4, ADAM28, AKR1C1, CLDN14, SMIM22, KRTAP1-5, WFDC12, DKK2, TSPAN1, CENPE, KRT4, MELK, KPRP, LAMA4, LURAP1L, DHFR, ZNF117, PLN, PENK, PITX2, CKAP2, RNF19B, DLL4, TMEM176B, CDH13, SMOC2, COMP, PECAM1, COXFA4L2, PRELP, SLC27A6, SBSN, XYLT1, CILP, ARHGAP29, MYEOV, GPRC5A, HPCAL4, SLC34A3, MT1X, IL36G, TMEM45A, PCDH9, SVEP1, IL10RA, SLURP1, C1R, MAP2, GLTP, XRCC2, SGCD, MMP1, ADAMTS1, S100A8, EPHX3, CDH6, TEK, LCE2D, CPA4, ARC, CCDC80, KRABD1, CTSB, MRGPRX3, TAC1, RND1, LCE3A, LOXL1, PNOC, WFDC1, NOTCH4, KRT75, PSRC1, PI3, NOSTRIN, EPPK1, HLA-DPB1, COL4A2, HCAR2, MAB21L2, ITGA1, CLIC3, KLF2, HEG1, DDIT4L, PRSS22, FST, ACKR3, CRTAM, DUSP1, TCN1, MS4A2, GINS2, SERPINE1, STATH, SPARCL1, SLIT3, CRIP1, CHL1, TMEM40, PDE10A, CTSS, SGO1, CCN4, TGFB3, SMPD3, IFIT3, GPM6B, H4C8, MMRN1, GTSE1, LCE3D, TUBB2B, CLEC5A, PTK2, MYOC, SFRP1, CD3G, ICOS, TGFA, GLUL, MCF2, B3GALT5, CCN1, IL23A, NUF2, CCL27, C7, PCLAF, FCN3, MCF2L, MYLK, FDCSP, LCE3E, CLEC11A, HMCN1, CCR7, MSX1, PRND, FCER1A, CCNB2, KIF20A, CENPA, RAI14, CDC6, GPR34, CPVL, ITGBL1, GZMB, HBEGF, CXCL8, DNASE1L2, GPR183, CDKN2A, SLC20A1, STMN4, IL13RA2, FILIP1L, EFHD1, SLITRK4, GRPEL2, CD55, ITGB4, BMP2, CNTNAP2, TMPRSS11D, MALL, SELENOP, NDC80, STEAP4, CYP1A1, GLDN, ITGA6, MYO16, SPOCK1, LIFR, SYT1, IGFBP7, TRPA1, NPR3, ATP6V0D2, ANGPTL1, BIRC5, SGK1, PPP1R3C, UBE2T, PMP22, CR2, CCRL2, ADAMTS4, OSGIN1, NRG1, LYPD2, GALNT6, CPXM2, KPNA2, ABCC9, ANKRD28, FGFR1, LCP1, MYH14, TM4SF18, GJB6, IRX1, KRT76, UPP1, C11orf96, ANGPTL2, TIMP3, POSTN, SEMA3G, AREG, RGS5, BIRC3, ABCA1, HSPA6, CLDN10, PRRX1, CLCA4, PPIF, DAPL1, TMPRSS11A, PLA2G4E, CRCT1, TNC, SPNS2, LIPH, VCAN, OLR1, CDCA5, MIA, CCL17, FOXQ1, UGCG, C1orf162, INHBA, TNXB, KIFC1, IL1B, TGM1, COL6A1, GRHL1, RGS4, EVPL, MXRA8, SOX18, INPP4B, CD37, MT1M, DGAT2, CLEC2B, HLA-DRB1, WDR76, GPR15LG, TNFSF10, TNFAIP3, MZB1, CTSC, CLEC14A, ALOX5AP, RARRES1, FMO2, ECSCR, LY6H, DSP, SULT1B1, GIMAP8, IGSF10, BMP7, MYCN, GIMAP1, CKB, SPIB, TMEM176A, PNMA5, RASD1, SPON1, KLF9, ERO1A, DUSP10, ATAD5, P2RY14, CCN5, TIMP2, PNLIPRP3, COL6A5, LCMT1, LGALS3, PIF1, HBA2, CYP24A1, GAS2L3, DKK4, MSX2, MME, ALOX12B, DACT2, HMOX1, KLHL24, C1orf74, LYZ, CSF1R, CLMP, VSIG10L, TAGLN3, LBH, COL8A1, ELOVL7, ANGPTL4, CXCL5, HCAR3, SLC6A14, ADRA1D, ARHGAP6, RAET1L, ARHGEF39, PCDH17, ATAD2, MAP1B, KLK5, CRYAB, SERPINB3, HECW2, TIMP1, CRYGS, MMP13, SLCO2B1, TNF, BPIFB4, COL7A1, CCL21, COX7A1, LOX, GLS, KYNU, OAS1, ANLN, PDGFRA, RAB11FIP1, CALB2, HLA-DRA, KCNMA1, KCTD11, ST3GAL5, PLVAP, LGR6, C1QTNF3, MAFF, DKK1, LMOD1, ID1, CRNN, SAA4, MMP14, SULF1, ASS1, DGKI, FOXF2, PRSS23, PREX2, CNN1, GAL, KLK6, PAPSS2, SLC5A3, MXD1, FGF1, S100A7A, NR4A3, HRNR, ICAM1, TMEM86A, KRT15, UBE2S, GPRIN3, CST6, FAM25A, KRT80, PCOLCE, CCR1, DPT, FAT3, GYPC, AVPI1, SPINK6, C5AR1, KLK11, AP1S2, MUC21, LST1, CTXN3, CCN2, NTM, ADAMTS20, SEC14L2, ALOX12, DHRS3, ODAPH, CXCL17, FOXB1, NOS2, TMPO, SPRR2B, SMC2, SLC26A9, SERPINB7, C5AR2, CCK, ATF3, CXCR6, PASK, MEF2C, CCNA1, SDS, CXCL3, ID2, SULT2B1, MMP28, PRDM1, HES2, CST7, IQGAP2, ANO1, IRF4, S100B, CENPF, TMPRSS2, COL17A1, YOD1, OMD, LRRC15, SSPN, C2CD4B, ITGB2, TYMP, ATG9B, IVNS1ABP, OLAH, CEACAM1, ACKR4, MEDAG, PODXL, ACVR1C, RNASE7, MGAT4C, TMEM45B, GIMAP7, FLI1, NR2F2, CTSK, PLK2, TNNT1, BTNL9, FOXC1, KRT86, IFI27, TMPRSS11F, DRD5, CCL13, RPTN, TENT5B, CYYR1, CSRP2, SERPINE2, PDK4, HMGB2, ACTG2, TTK, FOXS1, HMMR, CALML3, DEPDC1, PARD6B, GPC3, HOXD8, PLCXD1, EFNB2, CEP55, H1-3, CDCA3, APOE, LRRC10B, PCK1, KIF14, CDCA7, LY6D, SOX17, TBX3, C1orf115, LYNX1-SLURP2, APOLD1, ERRFI1, NCAM2, CDT1, DSC2, ETNPPL, HSPA1A, AKR1C2, SFRP2, TACR1, CTSH, CAV1, H2AC6, UHRF1, TNFSF15, SPHK1, SDC2, EHF, PAPPA2, CKAP2L, CRABP1, HLA-DMB, IL36RN, HHEX, AOC3, CYTIP, MMP10, HJURP, ARSI, TUBA1B, A2ML1, SSTR2, FRZB, PRKG1, PCDH8, ZNF521, BRCA1, CRTAC1, COL3A1, CCND2, CX3CR1, RSPO3, SRRD, SPINK1, SLC4A4, HSD11B1, CD79B, CXCL6, SMIM5, HMGA2, KDR, ABCG1, BUB1B, RNF223, TWIST1, PAMR1, ARHGDIB, PCDH1, CCDC18, ACE, EBF1, NCF2, COL28A1, FMO3, SIGLEC10, ENPP2, PSCA, RAB32, ASPN, SPRR4, NEXN, DLK1, SDR9C7, NPR1, TSPAN2, COL5A3, MUC1, PKMYT1, SFRP4, LTBP2, PMP2, CREB3L1, MT1E, IL32, KLK7, SOX11, KIF2C, CD3E, ANGPT2, FAM167B, SAMD9, AEBP1, OCLN, ITIH5, LOC107983987, PLPP3, VWF, PLCG2, NECTIN4, SERPINB2, ABI3BP, MCTP1, FAM111B, H1-5, DHRS9, STMN2, GUCY1A1, ALPK2, ALKAL1, JCHAIN, ITGB7, MYL9, SDCBP2, SHCBP1, NRARP, TXNRD1, VEGFC, DEPP1, NCMAP, CAST, XCL1, TAGAP, KLK4, ALDH3B2, CSGALNACT1, DSC1, CLDN4, PROM1, CCNF, KPLCE, CHST1, PROX1, ADAMTS9, DIAPH3, FBN1, MMP12, TNFRSF9, CCNE2, HAL, ATP6V1C2, ARHGAP11A, CP, NCCRP1, TSLP, ATP6V0A4, EGR3, GMPR, JAG1, BRCA2, SPINK8, NT5E, CEMIP, WFDC2, DBF4, ITM2A, PTN, PLAUR, CCL4, MAMDC2, CXCL1, PIK3R3, NALF1, MGP, NETO1, TP53INP2, TACC3, SEMA3D, FHL1, MT-ND6, DCBLD1, LGALS2, CIT, H2AX, FBLN5, RASGRP3, INHBB, PDGFB, SPRR1A, CLEC3B, LMO7, IL6, FABP4, CCL19, RARRES2, ECEL1, IL18, CHI3L1, TMPRSS11E, FOXM1, OASL, SAA2, ATP13A4, COL4A1, PTGFR, GADD45G, DENND11, SPAG5, ACAN, KRT16, SPRR2F, IGF2BP3, ITPKA, TGFBR2, SLC6A15, CLIC2, CD24, CAMK2N1, LPXN, S100P, FLG2, MUCL1, TSPYL2, CTNNAL1, CTSW, GASK1B, VRK1, CD200, LRTM3, KRTAP2-3, C3, HBA1, EPHB1, LY6G6C, B4GALNT2, IL38, ACP4, PRSS35, PGM2L1, CNMD, GNLY, PPP1R1C, GABRB2, KCNJ6, SCARF1, GREM2, H1-2, ANKRD37, KRT23, SLC26A2, CLSPN, HSPA1B, NTRK1, DTL, KNL1, BHLHE22, P2RY6, FLG, AGT, SNAI1, TROAP, RGS1, SLC2A1, FETUB, SPINK5, SDR16C5, KLK10, A2M, DLX5, AGR2, GMNN, VSIG8, CDH11, ARRDC4, CHAC1, LIMS2, WIF1, PRSS3, METRNL, SMYD3, PRRX2, NCAPD2, HLA-B, SPRR2G, CD2, OGN, IGFL2, SLC16A6, RHOH, HKDC1, KCTD16, EVA1A, TPX2, FABP3, HS3ST1, C6orf15, HMGA1, LAPTM5, MPZL3, CYP26B1, ITGA8, CD52, LAMB3, MMP2, ADAMTS5, RCAN1, RCN3, PAPPA, VNN2, SPI1, PRC1, GSDMA, CLDN5, CCNA2, TCEAL2, TNFSF14, TPM1, CST1, HLA-DQA1, RAB31, MOXD1, CLTB, MS4A7, PBK, THEM5, SLC7A11, PIMREG, SACK1D, GADD45A, FGD2, LEMD1, CDSN, PPBP, COL12A1, SERPINB4, HEPHL1, VEPH1, RGS16, RGS3, MMP7, PTPRK, KRT6B, EDIL3, KHDRBS3, H2AC12, MCM5, SMC4, RCAN2, DSG3, FBXO32, NGB, AKR1B1, SUGCT, IGFL3, FGF2, B3GNT3, ODAM, PDPN, CADPS, TMC1, TM4SF1, PCP4, CLU, CYBB, P2RY13, SLC13A4, FCER1G, MAL2, KCNE4, AKAP12, PHACTR1, PLCXD3, FCGR2A, ADGRF5, MYADM, FGL2, SPRR2A, COL22A1, TGM3, GNG11, CD69, CKS1B, GPX2, SOX9, TTC9, SCG5, SCUBE3, PDGFRB, PDGFA, SAA1, NRXN1, GZMA, FBLN1, LDB2, DNAJB1, STC2, APOD, SERPINB9, ARHGAP22, GMFG, CLDN17, SPARC, ENPP1, NEURL1B, DCN, KCNN3, COL2A1, CAVIN2, KCNJ15, EEF1A2, NIBAN2, PTPRC, SIX1, KLRD1, PRR11, ATP12A, TMEM119, BAMBI, SLC39A8, FGF7, ABCA12, ANTXR2, SAT1, FAM107A, IRF6, SYNPO2, ESAM, SERPINB1, ADM, KCNJ8, CPE, LAMA3, EGFL6, NID2, IRF1, FGF5, KRTDAP, ABCG2, OLFML2B, ANXA9, PLPP4, ASPM, CD70, MMP3, PLAC9, ENG, ANKRD22, ASF1B, SNCG, HSPG2, NRP2, THBD, ELF3, LCP2, ASPRV1, LUM, HLA-DQB1, FN1, PXDNL, NUSAP1, SAMD9L, PTGDS, CCL5, FLRT2, PCNA, NR4A2, EPS8L1, BBOX1, CD83, TREM1, TMEM154, SNCAIP, KIF20B, HEY1, KRT1, VIM, KLHDC8A, CARD18, COXFA4L3, CCDC91, SAMSN1, SKIL, LCN2, IRF8, MFAP4, SLC39A14, BPGM, PYDC1, IFI6, CCL7, DUOXA2, PDE2A, APLNR, IGFBP6, CNFN, RTKN2, HLA-DPA1, LGALS7B, RBP4, IL36B, FNDC1, TYMS, ISG20, PTGER3, NDRG1, MMP9, AGTR1, C1S, C1QL1, ETV1, MMP19, HSD17B2, SYTL2, RAMP3, ANXA1, LMCD1, NLRP10, NR2F1, KLRB1, CD36, MT1H, KIF4A, LCE2B, LHFPL6, MOB3B, VEGFD, ALDH1A2, TCF4, TUBA1A, ELF5, IL20, GCHFR, PIM1, BCL6B, KRT2, CSTA, MCM4, HSPA2, ADAMTS2, COL6A3, ISG15, RORB, GLIPR1, MAGEA1, MDK, NKX6-2, CREG2, LRP1, NCAPD3, CD177, ROBO4, CH25H, DES, UBE2C, ALDH1A1, SLC40A1, FAM20A, NFKBIA, IGFBP5, GATA2, SH3GL3, SPP1, CAMP, CDK1, SESN3, CYP2C18, BGN, MECOM, STX11, ANKRD35, CYP4B1, LSP1, IL7R, PTPRM, PDLIM3, MX1, MUC15, PTX3, CHST2, GZMH, HAS2, KANK3, TNNT2, NEFL, IL11, IL17RB, SPESP1, CDH3, ZWINT, GUCY1B1, PPP1R14A, SH3BGRL2, VMO1, IFIT1, UCHL1, RNASE6, ID4, DIRAS3, TMEM255B, DUSP4, CDKN1C, IL3RA, LRAT, ENC1, SPINK7, PSG4, LYPD3, BPIFC, CA9, GDPD3, CYP4F22, HGF, BTG2, SERPING1, MMRN2, MT1A, RAB3B, CDC25B, MMP8, RBP7, PDGFRL, H1-4, ADIRF, CDA, SLC16A3, SH2D1B, RAMP2, ESCO2, MRC1, KIF15, ECT2, FLT1, TAMALIN, CXCR3, GPR35, CEACAM6, CAPNS2, NCAPG, ADAM19, SLA, PREX1, RHCG, CDH2, MCAM, PADI2, IFI30, CTH, LMNB1, SPDL1, ADRA2A, NRP1, VTCN1, SOD2, PDZK1IP1, KRT13, SLURP2, ADAMTS6, MX2, LRATD1, MYRIP, PTGS2, AMTN, CPXM1, LMO2, SLCO2A1, PLAT, ACTA2, PEG3, IL1R2, CKS2, COL5A2, CD48, FAM43A, IGFBP3, KCNG1, TNFAIP6, NUAK1, ATOSA, EMILIN1, VCAM1, FMOD, GGT5, APOC1, TK1, DAPK1, SNCA, SERPINB11, KRT6C, MAFA, SOD3, GRHL3, PKIB, KLK8, CXCL11, PIGR, TPSB2, ADGRF1, CLGN, GCLC, FXYD1, SIGLEC15, DIPK2B, KCNK5, AXL, LCE6A, RELN, APLN, CALB1, GDA, ZNF385D, MCM10, TFPI2, OVOL1, KRT7, SHANK3, ACP5, TFPI, HES5, CENPM, SPANXN5, RACGAP1, TGFBR3, S100A1, GPIHBP1, LPL, CTSV, BICC1, BCAT1, NMU, CCL26, CCL22, KCNC2, LCE5A, KCNK7, GPAT3, CENPK, HIGD1B, CCND1, NR1D1, RSAD2, CFAP251, LRRN3, DMKN, GUCY1A2, MFAP5, FAH, IFITM2, SPRR5, DUSP2, JAM2, DACH1, EREG, MND1, RNF222, ITGB6, TPPP3, STC1, CALCRL, ID3, AURKB, DNAJB4, CXCL10, EMP1, DUOX2, ST6GALNAC1, LCE1C, AMIGO2, RFX8, ADGRF4, GCNT3, TNFRSF10D, GBP6, TNFAIP2, CCDC102B, MAP3K7CL, MT1G, JCAD, ZNF750, TACSTD2, NEDD9, IL33, ITGB8, CDKN2B, RRAD, HOPX, NEFM, GADD45B, HELLS, CXCL12, NEK2, FUT3, NRN1, KCNE3, CLDN1, SLC2A12, CRISPLD2, SMOC1, CRISP3, ANXA3, CXCL14, CD8A, SLC13A5, IGSF6, THSD7A, DDIT4, EPSTI1, CYP7B1, CXCL2, TCIM, LCE1B, HSPB6, UPK2, SFRP5, FOXC2, CSF3, GIMAP4, ORC6, CDH5, ALKAL2, NKAIN4, PRSS27, BMP4, PLAU, NOVA2, HAP1, CMKLR1, RDH12, RRM2, F2RL3, ICAM4, SPRY1, HOXB2, SH2D1A, HES4, SPRR2E, ADD2, RAD51AP1, IGF1, NCAPH, COX4I2, GALR1, F3, CD7, EXPH5, TINAGL1, BARX1, CFH, KIF11, DEGS2, DNASE1L3, NID1, LSAMP, NTRK2, NMB, CD300E, PRR9, ADAP2, IL24, LYPD5, PORCN, TSC22D3, CD3D, CORIN, PLEK, KLRC2, PADI1, HTN1, GCLM, PSG2, AIF1, PTPRB, CLNK, BUB1, CSF2, CDCA8, TRPV3, SGCA, OCA2, MMP11, SLC7A2, SPINK9, MLLT11, C6orf132, CFAP97D1, HS3ST6, IFI44L, TIE1, G0S2, MT3, MT2A, PLOD2, GLIS3, F13A1, ALDH3A1, CXCR4, PGLYRP4, GPX3, TBX2, FYB1
Column: 18_2022_4183_MOESM5_ESM.xlsx-P1_vs_P4-DEGs_P1_organoids_versus_P4_organoids
Caption: Supplementary file5 (XLSX 153 KB)

Genes (23): COL1A1, FTH1, ITGB6, AMTN, LAMA3, IGFBP5, LAMC2, FDCSP, ITGA6, MMP1, SERPINE2, CXCL6, SPINK7, ODAPH, LAMB3, MMP9, CRCT1, CRYAB, FN1, TGFBI, MMP10, JAG1, MMP13
Column: 18_2022_4183_MOESM7_ESM.xlsx-7a-Protein-protein_interactions_of_top_40_DEGs_P4-switch_organoids_versus_P4_organoids
Caption: Supplementary file7 (XLSX 29 KB)

Genes (21): FN1, LAMA3, TGFBI, LAMB3, JAG1, ODAPH, IGFBP5, MMP1, SPRR2D, MMP13, ITGB6, THBS1, IGFBP7, ITGA6, MMP10, SERPINE2, MAF, LAMC2, MMP9, ODAM, FDCSP
Column: 18_2022_4183_MOESM7_ESM.xlsx-7a-Unnamed_1
Caption: Supplementary file7 (XLSX 29 KB)

Genes (1765): SNAI1, IFI44L, CDH19, RSPO2, AGR2, LOXL1, MPZ, AIF1, SPESP1, CDCA2, DEFB1, DUSP2, CEACAM6, PDLIM3, SOD2, PMCH, B3GNT3, CKAP2, TGFBI, CCL17, FBN1, KDR, BBOX1, MALL, SERPINE1, C3, SERPINE2, TMEM45B, CD8A, COLEC10, SMOC2, SCARF1, CYP26B1, C1orf162, NTRK1, CTSV, DIO2, HKDC1, CWH43, MARCO, CDKN1C, ADAMTS1, SMYD3, CSF3, PLCXD3, MYBL2, MOB3B, CPVL, LGALS7B, SMIM5, ESCO2, CRCT1, FOXB1, DIRAS3, TGFB3, OMD, CHST2, EPHX3, HSPA1A, CRYBA2, LMTK3, ALDH1A1, SPTSSB, THY1, DNMT1, NR4A3, CD79B, GTSE1, PTPRM, ADAMTS5, TUBB2A, CCL26, FOXC2, WDR76, GNLY, THEM5, ABCA12, TCHH, CTSC, GAST, S100A7, SLC2A3, KLK7, XRCC2, C21orf58, CCR7, NFKBIA, ANGPT2, INSIG1, VWF, MMP8, C5AR1, CALCB, DLX5, TSPAN1, MXRA8, GADD45G, KCNK5, RAB27B, CLU, ORC6, MYCT1, LYPD3, KRT4, NEK2, LMCD1, TXNRD1, AMIGO2, DUSP1, GNG11, MMP3, WFDC2, SGK1, MIA, CST7, EDN1, SH3GL3, PDGFRL, SPHK1, ASPRV1, SLC2A1, ANKRD35, NHERF2, ATAD5, PNLIPRP3, LPL, ITIH5, LYPD2, APOBEC3A, SPRR2F, CYP4F22, MMP2, MGP, LY6D, SERPINB3, PLPPR4, ID4, LIPH, GZMH, HPN, TMEM176A, ALDH3B2, MMP9, ACTG2, MUC16, CEACAM5, CAPN14, BIRC5, MSX2, LMNB1, DDR2, KREMEN2, FAM111B, LMOD1, TMPRSS11E, GCNT3, THBS1, AOC3, PAPSS2, ALOX12, TNC, CTXN3, KLF2, KCNC2, AKR1B10, AGT, LCE3A, CDH13, CXCR6, MCF2L, FANCI, CDC20, SLPI, CXCL2, SPRR3, IL7R, HSD17B2, CCL21, TUBB2B, CPE, GRPEL2, ADAMTS2, DSG3, VNN2, BICC1, NRG1, SULT2B1, CHRD, KPRP, CAMP, HES5, TGFA, CALML3, IL23A, S100A1, TGM1, RFX8, OCLN, ALOX12B, FGL2, IFIT3, YOD1, SLC7A2, PRDM1, GALNT15, CXCL6, ASPM, IGFBP4, INSR, TYMP, COL4A2, SMOC1, ODC1, NRP1, CFAP58, PCLAF, PLSCR1, MYOT, SGO1, NEFH, TWIST1, PPL, ANKRD22, ATOSA, HJURP, TRPA1, TBX3, CLDN5, RHOH, PADI1, CCNF, KPNA2, MAFF, MAB21L2, RRAD, FCGR2A, PLIN2, RAET1L, HMOX1, ELF5, CEACAM1, CDK1, FXYD1, IGFN1, PLA2G4D, CRYAB, LUM, PEG10, BRCA1, ESM1, INCENP, ADAP2, COL11A1, VSIG8, VEPH1, SLC16A3, CYTL1, IL38, PLK1, CYTIP, HAPLN1, ST6GALNAC1, TPSB2, EMP1, ACP4, FBXO5, ALCAM, NTM, PDE2A, LRAT, DACH1, LAPTM5, NTRK2, IRX4, TBX2, ADIRF, PKMYT1, FRZB, NKAIN3, RELN, KCTD12, TMEM119, NID2, CFAP251, GDA, GPR65, TENT5B, PPP1R1C, MYCN, EREG, HSPB8, EFHD1, CD55, GYPC, CCDC91, NPR3, ALDH1A2, DAPL1, MFAP4, CRABP1, CMKLR1, COLEC12, LMO2, PKIB, CITED2, TMEM158, CYP4F3, KLF9, H2AX, CYP1A1, LOX, ACP5, RORB, LAMP5, ICAM2, SLC20A1, TFRC, SOX18, IFI6, TSPYL2, VSIG10L, MCTP1, SLC5A3, ERMN, TMEM154, H2AC6, SEMA5A, AADACL2, MUC21, SOD3, CCL19, CTSW, CXCL9, TCF4, DIPK2B, IL33, EMCN, NETO1, ADAMTS9, SDCBP2, LY6G6C, CRISP3, TMPRSS11D, A2M, DHRS9, FABP7, C5orf46, PDZK1IP1, AVPI1, RASGEF1B, GPR183, ODAPH, HPGD, CXCL14, SERPINB7, OIT3, PXDNL, TYMS, ANGPTL1, GPNMB, LMO7, HAS1, COMP, PIM1, CKAP2L, GIMAP8, IL36RN, KPLCE, ABCC9, HELLS, ZNF117, SBSN, CD3G, HLA-DRB1, HES4, LCE6A, HLA-DPA1, TGM2, TCIM, SAMD9, SEMA3G, PLAC9, IFI27, LURAP1L, IL36B, CRTAM, CSTA, FAM3B, MYLK, MCM5, CCL4, PLEK, THBS2, MAP2, KRT78, ABL2, NMU, INHBB, LIFR, RAB3B, SEC14L2, CLEC11A, COL5A1, CEP55, TM4SF1, GPAT3, OSGIN1, NUSAP1, CALCRL, FOXM1, NCCRP1, PGLYRP4, PTPRN, TMPRSS2, OGN, GMNN, NGB, GMPR, SERPINB11, RPTN, TSLP, FCN1, COL1A2, KLRB1, FGD2, SAA1, CAV1, LCE3D, SLC7A5, FN1, BTNL9, NR4A2, NUF2, PTPRK, PTGDS, HRNR, MRGPRX3, MT1G, PCDH11X, CNMD, ARHGEF39, ZNF331, HLA-DRB5, KIF20A, HSPA2, CADPS, COL28A1, MXRA5, TMEM176B, TMEM86A, IQGAP2, LIMS2, ANPEP, CAMK2N1, IRF6, GADD45B, SHCBP1, IGF2BP3, LCE1E, OASL, RHCG, DNAJB4, IFNG, KRT3, FCER1G, DHFR, HCAR2, NR1D1, IVL, DUOX2, SLC16A6, CD37, NLRP3, KRABD1, KRTDAP, SPC25, FOXC1, FAM43A, ACKR4, HLA-DPB1, CD70, CNTNAP2, FBXO32, AVPR1A, CRABP2, KLK11, MAF, FGF2, CYP7B1, IGFBP6, BMP7, ACAN, CRTAC1, KIF23, IL36G, DHRS3, CXCL1, GSTA1, SERPINB9, PLCG2, DCSTAMP, NEURL1B, CD3E, PTPRB, RCAN1, HTRA3, SLURP2, PADI2, PPIF, PLPP2, TGM3, LYPD5, ALDH1A3, DES, FGF1, C6orf132, ZNF385D, MYOC, NPPC, SFRP4, BST2, HSD11B1, C6orf15, PCDH1, RACGAP1, SGCD, PSG4, CDC6, LSP1, SLC2A12, PDGFD, ANGPTL2, SLC13A4, CXCL3, GREM2, CD3D, RHOJ, SFRP5, GLRX, PLPP3, CFH, FOXD3, KRT6B, VCAN, SPAG5, EXPH5, RDH12, RCAN2, SESN3, NCAM2, SPDL1, KCNJ15, COL14A1, KANK3, CYGB, TP53AIP1, GPR15LG, CEMIP, FAP, MYADM, CDH6, BPGM, CHST1, SERPINB4, MMP10, SLC5A1, TACSTD2, RRM2, CCL7, PCK1, GIMAP4, IGF1, MELK, TCN1, ID3, NCAPH, KRT80, SPON1, PPP1R3C, GPR132, JCHAIN, STMN1, FLRT2, MYH11, C1orf115, MND1, MT-ND6, NCF2, H1-5, UBE2C, MMP13, BUB1, PGM2L1, MT2A, EGR4, DDIT4L, SPINK5, PRSS27, SPANXN5, KYNU, SPRR2A, SPRY1, PYDC1, CD86, TAMALIN, CHI3L1, TFPI2, ATP13A4, SGO2, ITGA1, HLA-DQB1, C1QL1, HOXD8, TMEM213, KCNH1, NLRP10, SACK1A, PIMREG, ATF3, IGFBP7, SLC39A14, HBEGF, CDCA3, MAP1B, CLMP, CLDN19, TOP2A, GUCY1B1, S100P, C1R, PDZRN4, ITGB6, ASS1, COL4A1, NDRG2, MROH8, LCN2, RASD1, MACC1, IL17RB, GINS2, AKR1C1, TPM1, KIF4A, DEPP1, CCL3L1, BGN, MT1M, DST, CCN1, GATA2, IGFL3, ODAM, PRSS22, FHL1, TAC1, COL10A1, FABP4, TTC9, STC1, MMP14, CDH11, AZGP1, ADAM12, SOSTDC1, CSGALNACT1, COL5A3, CD69, IL11, HSPA6, NPR1, ACKR1, MAL2, NUPR1, CLEC5A, PENK, TSC22D3, OSM, PECAM1, GALNT5, ATG9B, DSC1, ETNPPL, PLP1, SAA4, KCNE3, FYB1, SLC40A1, CCR1, CR2, ITGA6, CITED4, FABP3, PBK, SERPINB2, TNFRSF9, ARHGDIB, ANXA1, DLL4, LRTM3, CDCA7, S100A9, GLDN, ZWINT, C7, SLC13A5, SSPN, ABCG1, ARRDC4, CPA4, VTCN1, PTGER3, SLITRK4, HLA-DQA1, PRR9, DKK2, HLA-DQA2, NRXN1, BCAS1, HGF, RARRES1, SLC15A1, KLK12, TPPP3, TGFBR2, HHEX, GALR1, NOS2, CCL4L2, SPNS2, BMP4, ITGA8, ASF1B, ST3GAL5, LCE2C, RSAD2, AGTR1, NUAK1, SLC26A2, ESAM, PPP1R14A, AREG, CAST, ANXA3, NCAPG, TSPAN2, FNDC1, AKAP12, LSAMP, RMND5A, MLLT11, F2RL3, CTSS, PMP2, TNFRSF11B, MAGEA1, WFDC5, SLC6A14, H1-2, CCL18, CD48, CLIC2, KCNE4, ITGB2, DGKI, SPRR4, HEPHL1, ID2, SOCS3, COXFA4L3, DBF4, CHAC1, GADD45A, AURKA, ELF3, APOLD1, RGS5, KCNN3, SDS, NRP2, CLCA4, NCAPD2, LGR6, CCNA1, CCL8, TAGLN, HS3ST1, XYLT1, PROX1, MS4A7, ITGB4, STX11, IL32, ADRA2A, PAMR1, OCA2, CREB3L1, LCMT1, MCM3, NNMT, CCL27, TMPRSS11F, HBB, GSDMA, GPIHBP1, KRTAP1-5, PPBP, PTP4A3, DCLK1, SPRR2E, FCN3, KLK5, PAPPA2, SLC34A3, SAA2, ABI3BP, SLA, MYRIP, DNASE1L2, BIRC3, LMO4, POU2F2, SLC6A15, NDRG1, KLK4, SPP1, IGSF10, PLA2G7, CALML5, POLR2J3, TWIST2, DUOXA2, SCUBE3, MOXD1, FGF5, MCM6, PLAUR, KCNJ8, S100A4, MKI67, RGS2, ABCG2, ENPP2, CD24, HECW2, PDE4B, CCNB1, PCOLCE, IL18, C11orf96, MT1H, ZNF750, CREM, DTL, FMO3, HAL, RBP7, IRF4, TMEM204, SIX1, COL12A1, MMP1, SVEP1, UGCG, PAPPA, ITGBL1, BTG2, KRT75, CKS2, TNFRSF4, CYYR1, CLIC3, RGS4, CA9, INPP4B, LTB, LGALSL, PSG2, TMPRSS11B, SLC4A4, FLT1, CLDN14, RCN3, ANGPTL7, NKX6-2, FABP5, KLHL24, AQP3, TMC1, CLDN10, SMC2, SULT1B1, DKK4, HPGDS, CENPE, CCL20, KHDRBS3, KRT23, LCE1C, KRT6C, UCHL1, NRARP, CXCL5, EPSTI1, LCE1B, GPR84, EFNB2, KRT81, SRRD, TNFSF14, XKR4, LRFN5, MFAP5, NEFL, RTTN, GZMB, FOXQ1, FLI1, ANXA9, KRT15, CYP4B1, TRAF1, AKR1B1, IVNS1ABP, GAS2L3, COL15A1, SPARC, SHANK3, GPRIN3, ARSI, KRT76, CSRP2, PRSS3, CDH2, CLSPN, HMGA1, CTSB, SPON2, ADM, SPRR1A, PREX1, EPHB1, PLOD2, KLK6, MEF2C, RBP4, PCNA, SELENOP, PLXND1, STEAP4, DSEL, LIF, DLGAP5, CD83, ALPK2, CENPA, LGALS3, MMRN1, APOC1, SKIL, DNASE1L3, MPZL3, IRF8, GCHFR, ENG, ABRA, DHRS2, CD93, HBA2, PREX2, ANTXR2, ZNF521, LTBP2, RNASE7, TMEM92, PDGFB, UHRF1, JAM2, CAVIN2, PCDH9, LCP1, ATP12A, ACTA2, CST1, ERO1A, CCL5, RERGL, SH3KBP1, FTH1, SLC26A9, NR2F2, PLA2G4E, PITX2, FILIP1, AMTN, DLC1, IGFBP3, H1-3, TUBA1B, LY6K, COL8A1, DLK1, CCDC80, F3, FGF7, CYP24A1, ADAMTS20, DKK1, SMIM22, LCE5A, GPM6B, S1PR1, C5AR2, FLG2, TMEM40, NR2F1, H1-4, MYO16, FBLN1, GJA4, WFDC12, ALKAL2, THBD, CCNA2, P2RY13, MMP12, NDRG4, KNSTRN, TNXB, CD7, OAS1, IL6, CDKN2B, METRNL, LYZ, FLT4, PTX3, NMB, BCL6B, DSP, PRKG1, GCLC, SAT1, BCAT1, CFAP97D1, CDC25B, AKR1C2, GLIS3, TROAP, CCL2, TCEAL2, LBH, ARHGAP6, SLC38A5, FGFR1, COL3A1, FETUB, CCN5, CDA, ADAM8, CKB, COX7A1, TUBA1A, NTNG1, SPRR2B, PDK4, LAMA4, LRP1, TIPE1, SAMD9L, SERPINI1, HEY1, CNFN, CD36, TNNT1, GBP6, IL1B, SERPINB13, SDC2, CARD18, PNMA5, RASGRP3, KRT7, CXCL12, CD52, TACC3, SCN7A, CPXM1, CXCL8, IGFBP5, MSX1, SCEL, SOX9, TP53INP2, S100B, PCDH8, FILIP1L, RGS1, H2AC12, MMP19, MX1, PSRC1, PLAU, SNCG, SDR9C7, SLURP1, CD40LG, SPRR5, EVA1A, ARHGAP11A, CD300E, AEBP1, TSPAN8, CX3CR1, PMP22, SUGCT, PCDH12, PASK, XCL1, DEPDC1B, ATP6V0D2, MGLL, TIE1, BEX1, CLDN7, SCG5, EDIL3, NECTIN4, KIF15, HLA-DRA, SSTR2, NEDD9, SLCO2A1, FEN1, BRCA2, ADH7, SPINK8, HMMR, ALOX15B, CSF2, VCAM1, PDE10A, CNN1, GPR35, KIF20B, STMN4, CALB1, FMOD, CLEC2B, KCNK7, ITGB7, KRTAP3-1, ISG20, GIMAP7, ACVR1C, CDCA5, NEBL, RND1, PDGFRA, GJB6, CTSK, NOVA2, KRT2, CREG2, RDH10, TIMP1, GCLM, GALNT6, LAMA3, KLRC1, DEGS2, OLFML3, OLFML2B, CTHRC1, SIGLEC10, IFI30, CORO2B, TNFAIP3, AP1S2, KCNG1, CRIP1, EDN2, DAPK1, EHF, STMN2, KNL1, HSPB6, NALF1, WFDC1, EEF1A2, CENPF, PROM1, CCK, IL24, TNFRSF1B, MCM4, ENC1, MGAT4C, HOPX, TNN, RNASE1, COL22A1, ASPN, LCE2B, ALPL, ADGRF5, CP, MT1A, KIF14, EPPK1, ATP1B1, TMPO, ERG, COL7A1, FST, CYBB, FAM107A, S100A8, TAGAP, GDPD3, WIF1, CLGN, IL20, CTNNAL1, GAL, CD274, ADAM19, DCN, DEPDC1, ENPP1, SCARA5, LPXN, CDT1, UPP1, MMP7, CDSN, BUB1B, ARHGAP29, OLR1, SYNPO2, PIK3R3, TNFRSF10D, SLIT3, TAGLN3, CKS1B, ALDH3A1, PLPP4, DCBLD2, IL1RN, CHL1, NID1, FUT3, CHAF1A, ALOX5AP, IGFL1, RAMP3, HAP1, ANKRD28, FAM25A, MFAP2, GPR34, SERPINB1, RAI14, H1-1, HCST, GGT5, CLDN11, GUCY1A1, HS3ST6, PCDH17, CH25H, PRRX1, COL6A3, VEGFC, PID1, PTN, HMGA2, NIBAN2, C1QTNF3, BARX1, COL17A1, SRGN, NOSTRIN, IGSF6, SPI1, SPIB, STAP1, LRRC15, PLVAP, TGFBR3, SPRR2G, IL13RA2, LOC107983987, P2RY14, GABRB2, SFRP1, RAB31, ELN, MME, CCL22, FAM3D, LY6H, DACT2, PSCA, FCGR2B, CORIN, CST6, KRT10, LCE2D, UBE2T, SPRR2D, C2CD4B, TK1, SGCA, APLNR, PSORS1C2, KIF18A, ELOVL7, CYSRT1, HBA1, KLK8, COL5A2, KRT19, RUNX1, PEG3, CYP1B1, NCAPD3, CPEB4, HSPG2, DSC2, CXCL13, PTGS2, CLDN17, SLC27A6, RGS16, SERPING1, ABCA1, POSTN, AURKB, KLRC2, ATP6V1C2, TNFSF15, HLA-DMB, PDGFA, SPINK9, PCSK2, MCM7, GAD2, SELE, HEG1, SMC4, CCL3, MEGF10, MMP11, ADAM28, GPR17, RGS18, TM4SF18, PRC1, CLDN4, FAM167B, CD2, ITM2A, BPIFB4, PTPRC, PARD6B, CDKN2A, ECM1, CTH, DAB2, MS4A6A, LGALS7, CYP1A2, HMGB2, GPX3, NCMAP, KLK10, KCTD16, CLDN1, MYL9, MT1E, PLCXD1, MAP3K7CL, SMPD3, NEFM, CCND1, ALKAL1, PRELP, RNF39, KRT13, BCL2A1, NRN1, APOD, VIM, C1orf74, SPOCK1, PTHLH, ATAD2, SPINK7, RGCC, ADGRL4, P2RY6, SULT1E1, CCND2, AQP5, SNCA, CXCL17, F13A1, EGR3, IL10, DNAJB1, KRT79, DCT, KLHDC8A, SH3BGRL2, FCER1A, ROBO4, GLUL, MAMDC2, VGF, LRRC10B, HES2, SYT1, CCNB2, MT1X, SHISA2, RAD51AP1, CPXM2, DENND11, PLAT, HOXB2, PHACTR1, GEM, PTK2, CENPM, VAMP5, PTGFR, H4C8, CDH5, LAMB3, GDF15, GPX2, NT5E, APOE, ITPKA, ADGRF4, MS4A2, DDIT4, SPARCL1, TPX2, CRNN, ITGA2, RNF222, HLA-DMA, UBE2S, HAS2, MMP23B, MDK, CXCR3, CLTB, TNFSF9, S100A7A, CRYGS, STC2, KRT6A, TINAGL1, LGR5, ANLN, HSPA1B, IRX1, TACR1, MZB1, HTN1, CCR6, RARRES2, GMFG, SOX17, FSTL1, ADD2, MUC15, FAH, ERRFI1, MAB21L4, SNCAIP, TEK, CLEC14A, FAM110D, SLCO2B1, MCAM, DUSP10, CDCA8, CXCL10, IFITM2, CXCR4, CENPW, IRF1, CCDC18, ICAM4, GPRC5A, ACP7, SDR16C5, CD14, ETV1, GZMA, PRND, S100A12, ID1, RTKN2, SEMA3C, ARL6IP1, SULF1, EGFL6, ITGB8, DAPP1, GUCY1A2, KRT1, ANKRD37, COL6A1, TIMP3, VEGFD, EDNRB, NDC80, RNF19B, MECOM, CDC45, PODXL, RSPO3, MCM10, FOXS1, LGALS2, FBLN2, EDNRA, LRRN3, SLC7A11, COL1A1, EMP3, TREM1, CCNE2, TMEM255B, SH2D1A, PMEPA1, FDCSP, FAT3, CDH3, CCDC102B, FUT7, ECT2, GIMAP1, ECSCR, GLIPR1, CAPNS2, CHN1, DGAT2, PLN, SORBS2, STATH, DMKN, LST1, CXCL11, MUCL1, CRISPLD2, MCF2, ACE, RUNX3, C1S, H4C3, SERPINF1, ICAM1, GPC3, PRSS35, ARHGAP22, KRTAP2-3, CLNK, TMPRSS11A, PIGR, RAMP2, GLS, CCN2, MYH14, ZEB1, HCAR3, NKAIN4, HPCAL4, HIGD1B, CTSH, KLRD1, BMP2, ADAMTS6, COXFA4L2, GJC3, PTTG1, TNNT2, BPIFC, THSD7A, SYTL2, ADGRG1, MT3, DPT, IL33R, CSTB, LCP2, PRRX2, DCBLD1, CALB2, H2AC20, PLAC8, CYP2C18, CD177, EPS8L1, SPRR1B, DIAPH3, KCNMA1, FLG, CLEC3B, LRATD1, G0S2, EGR2, ELOVL4, CHRDL1, COL6A2, SLC39A8, MMP28, IL10RA, MYEOV, FMO2, FAM20A, CCRL2, ISG15, LAMC2, VMO1, PDGFRB, CD34, GRHL3, ANO1, LYNX1-SLURP2, TMEM233, FOXF2, ACKR3, RFC3, TNFSF10, SIGLEC15, LCE3E, CNIH3, FBLN5, PDPN, CIP2A, GFRA3, PRR11, IL1R2, MUC1, MXD1, BAMBI, AQP1, GLTP, PI3, ADRA1D, THBS4, ITGAX, LEMD1, CDKN3, OVOL1, PORCN, CCL13, PNOC, TRPV3, LDB2, RNF223, IL3RA, CENPK, CCN4, DUSP4, FKBP10, MX2, ICOS, CD200, KIF11, IRAG2, JCAD, MSH6, SLC14A1, VRK1, ARC, POF1B, RAB32, EMILIN1, ANGPTL4, KRT86, MEDAG, RAB11FIP1, EBF1, SEMA3D, FNDC3B, PRSS23, RGS3, TNFAIP2, PIF1, KCTD11, SPINK1, KIFC1, CD74, SLN, GRHL1, OLAH, NOTCH4, CD79A, ADGRF1, KRT16, DRD5, B3GALT5, SFTA2, IGFL2, SPINK6, ZNF365, HMCN1, DSG1, ETS1, IFIT1, ATP6V0A4, COX4I2, PLK2, IL1A, MAD2L1, JAG1, KCNJ6, MMRN2, IFIT2, UPK2, MAL, KIF2C, STAB1, NEXN, LHFPL6, SLC16A9, SAMSN1, FERMT1, CA2, CIT, MAFA, GASK1B, SACK1D, TNFAIP6, PCP4, B4GALNT2, APLN, ADAMTS4, GALNT9, TTK, MRC1, SOX11, AXL, TMEM45A, ECEL1, GREM1, BHLHE22, TNF, EVPL, TIMP2, A2ML1, NBL1, HLA-B, CSF1R, COL2A1, TFPI, INHBA, ZEB2
Column: 18_2022_4183_MOESM2_ESM.xlsx-ERM_vs_P1-DEGs_ERM_versus_P1_organoids
Caption: Supplementary file2 (XLSX 147 KB)

Paper: PMC8881251 (part 1 of 2)
